Paper: PMC5832488
Source: Rummagene, which extracts columns of genes from supplementary tables. Genes are given as human symbols even where the study used another organism, and not in the table's order.

Column: NIHMS887919-supplement-1.docx-3-Blood_and_bulk_brain_from_GSE49393_8
Caption: testing was assessed using the False Discovery Rate method. Detailed sample demographics appear in **Supplementary Table S1**
Genes (59): SEMA4B MYOC MAGI1 SLC36A1 LRRC20 ARFGEF3 COL22A1 CFHR5 RAB3IP KGD4 ABCB8 ADAM19 OR8B4 CHST9 FAM149A GGACT SGSM2 PIP5K1C RAB11FIP4 CFAP44 NDUFAF6 UBR5 DNAH2 ADGRF5 PLEKHG4B AIRIM PCSK9 PRPF39 SLC23A1 HNRNPD PCSK5 LMF1 CKAP4 LMTK2 RCHY1 OBSCN SNED1 PLEKHH1 MPRIP HDAC4 PIP5KL1 ZAR1 FSHB CNMD IMPDH1 SRP19 APBA1 SYS1 SCN1A NDEL1 KRTAP13-3 AFG2A AFDN ZHX2 KANK3 FBXO17 STX11 SEC14L5 SLC60A1
